Paper: PMC8017643 (part 1 of 5)
Gene lists read by software from the paper's tables and supplementary files (Rummagene). Names were converted to human gene symbols, whatever the organism studied; row order is not kept.

Column: 13195_2021_810_MOESM9_ESM.xlsx-NegativeEnriched_Striatum-SYMBOL
Caption: DisGeNET (version v7.0; http://www.disgenet.org/) gene sets (Additional file 1: Supplementary Figure S3; Supplementary Tables **8**)  Additional file 9
Genes (1157): AANAT, ABAT, ABCA4, ABCC2, ABL1, ACACB, ACAT1, ACHE, ACIN1, ACLY, ACO1, ACSL6, ACTL6A, ACVR2A, ADAMTS2, ADAMTS20, ADCY7, ADGRV1, ADH5, ADH7, ADIPOR2, ADORA2B, ADRA2A, ADRA2B, ADRB2, ADRB3, AFG3L2, AGPAT2, AGRN, AGT, AGTR2, AHI1, AHNAK, AHR, AIRE, AKAP1, AKT1, ALDH1L1, ALDH3B2, ALDH5A1, ALDH6A1, ALDH9A1, ALG2, ALMS1, ALOX12, ALPK1, ALPK3, ALPL, ANAPC1, ANGPTL4, ANK3, ANKRD11, ANXA1, AP4E1, APAF1, APC, APC2, APCDD1, APEX1, APOA1, APOC3, APOE, AQP1, ARAF, ARHGAP24, ARHGAP6, ARHGEF18, ARHGEF6, ARID4B, ARMC9, ARNT2, ARRDC3, ARSA, ARX, AS3MT, ASF1A, ASPM, ASS1, ASXL2, ATAT1, ATF3, ATG2B, ATM, ATP1A2, ATP1A3, ATP1B2, ATP7A, ATP7B, ATPAF1, ATR, ATRX, ATXN2, AVPR1A, AXIN2, AXL, B3GAT1, BBS10, BBS4, BBS5, BBS7, BCAR1, BCL9, BCLAF1, BCORL1, BDH1, BDP1, BEST1, BEST3, BHLHE40, BHLHE41, BIRC2, BIRC6, BIRC7, BLM, BLTP3A, BLVRB, BMP2K, BMP7, BNC2, BPTF, BRAF, BRCA2, BRD1, BRD2, BRD3, BRD4, BRD8, BRWD3, BTD, BUB1B, C2CD3, C3, CA9, CACNA1B, CACNA1D, CACNA2D2, CACNG5, CALB2, CALCR, CAMK2D, CAMKV, CANT1, CAPG, CAPZA1, CARMIL2, CASK, CASP2, CASP3, CASP8, CASZ1, CAT, CAV1, CAVIN2, CC2D2A, CCDC141, CCDC39, CCDC40, CCDC50, CCDC6, CCKAR, CCL3, CCND2, CCND3, CCNE2, CCNO, CD109, CD164, CD274, CD2AP, CD79A, CD79B, CDA, CDC14A, CDC42BPB, CDH3, CDK2, CDK20, CDK4, CDK8, CDKN1C, CEBPA, CECR2, CELSR3, CENPE, CEP120, CEP164, CEP290, CEP68, CERT1, CES1, CFAP221, CHAT, CHD3, CHD4, CHD6, CHD8, CHEK2, CHFR, CHN2, CHRNB4, CHUK, CIC, CIRBP, CITED2, CLCN3, CLCN5, CLDN1, CLTC, CLU, CMTR2, CNDP1, CNGB1, CNN3, CNOT1, CNOT3, CNTNAP2, COL10A1, COL11A1, COL13A1, COL18A1, COL23A1, COL4A3, COL4A4, COL4A5, COL9A1, COL9A3, COLEC11, COPS5, COQ8B, CPE, CPQ, CPT1A, CRB2, CREBBP, CRHR2, CRY2, CS, CSF1, CSMD3, CSPP1, CTBP2, CTC1, CTNNB1, CTU2, CUL1, CUL3, CUL4A, CUL7, CUX1, CUX2, CYP19A1, CYP2D6, CYP8B1, CYTH1, DAXX, DBI, DCAF7, DCC, DCLK3, DCTN1, DDAH2, DDB1, DDB2, DDC, DDHD1, DDIT4, DDR1, DDX5, DEAF1, DEUP1, DHODH, DICER1, DIDO1, DIP2A, DLAT, DLEC1, DLK1, DLL1, DLX1, DLX5, DMXL1, DNA2, DNAAF1, DNAAF3, DNAAF5, DNAH10, DNAH11, DNAH9, DNAI2, DNAJB13, DNAJB9, DNAJC10, DNAJC21, DNM2, DNMT3A, DOK7, DPAGT1, DPF3, DPP10, DPP6, DPYD, DRC2, DSC2, DSC3, DYNC1I2, DYNC2H1, DYRK1B, E2F7, E2F8, ECT2L, EDNRA, EDNRB, EEF1A1, EEF1A2, EEF2K, EGFR, EGLN1, EIF2AK4, EIF6, ELAC2, ELMOD2, ELOVL4, ELP1, ELP2, ENO4, ENPP2, ENTPD6, EOMES, EP300, EPB41L3, EPCAM, EPHA8, EPHB2, EPHX1, EPS8, ERBB4, ERBIN, ERCC2, ERLIN2, ESR2, ETS2, EVC, EVL, EWSR1, EXOC3L2, F3, F5, FADS1, FADS2, FAM13A, FAM161A, FANCA, FANCB, FANCF, FANCG, FANCM, FASN, FAT1, FAT4, FBRSL1, FEZF1, FGD1, FGD6, FGF17, FGF23, FGFR1, FGFR2, FGFR3, FHIT, FIP1L1, FLCN, FLNB, FLT3, FLT4, FLVCR1, FMO2, FNBP1, FOLR1, FOXC2, FOXJ1, FOXP3, FOXRED1, FREM1, FRY, FST, FSTL5, FTO, FUBP1, FUS, FZD4, G6PD, GAA, GABBR1, GABRB2, GABRG1, GABRQ, GABRR1, GABRR2, GAD1, GAD2, GAL, GALNT16, GALR3, GAS2, GAS6, GATA6, GCH1, GCK, GCLC, GDI1, GFPT1, GH1, GHSR, GJA1, GLI1, GLI2, GLIS2, GLIS3, GLP1R, GLRA1, GLUD1, GNA11, GNA13, GNAI2, GNAI3, GNAS, GNPDA2, GNRH1, GON4L, GPC3, GPC5, GPR50, GPX3, GREB1, GREM1, GRHL3, GRIK1, GRIK5, GRIN2D, GSK3B, GSTM1, GSTO1, GSTZ1, GTF2I, GTF2IRD1, GUCY1A1, GUCY2C, HADH, HADHB, HAUS6, HCFC1, HCN4, HDAC1, HDAC6, HERC1, HEY2, HEYL, HHIPL1, HIC1, HIF1A, HLA-DOA, HLA-DRA, HLF, HMGB3, HNF1B, HNRNPA2B1, HNRNPH1, HNRNPK, HNRNPR, HNRNPU, HOMER2, HP, HPS4, HSF2, HTR1A, HTR2C, HTR4, HTR7, HYCC1, HYDIN, ID4, IDH2, IFT140, IFT54, IFT80, IFT88, IGF2BP3, IGFBP2, IL17RD, IL1A, IL2RA, IL6R, IL6ST, ILDR1, ILF2, IMPACT, ING3, INPP5E, INSR, INSRR, INTU, IQCB1, IQCH, IQGAP3, IQSEC3, IRAK1, IREB2, IRF1, IRS1, IRX1, IRX3, IRX5, ISL1, ISYNA1, ITGB1, ITGB8, ITIH3, ITK, JAG2, JARID2, JMJD1C, JMJD6, KANK1, KANSL1, KAT6A, KCNA5, KCND3, KCNE2, KCNH2, KCNJ13, KCNJ5, KCNN3, KDM1A, KDM2A, KDM4C, KDM5A, KDM6A, KDM6B, KIF1B, KL, KLF14, KLF2, KLHDC10, KLHL7, KLK10, KMT2A, KMT2B, KMT2C, KMT2D, KMT2E, KNL1, KRT1, KRT15, KRT18, KRT7, KRT8, KSR2, L2HGDH, LACTB, LAS1L, LATS1, LATS2, LBP, LCA5, LEMD3, LEPR, LGALS3, LGALS3BP, LGR6, LHB, LHCGR, LHFPL5, LHX5, LIG1, LIMCH1, LLGL1, LMO2, LMX1A, LNPK, LRIG1, LRP1B, LRP2, LRP8, LRRC46, LRRN3, LTF, LYRM9, LZTFL1, MACF1, MAGI1, MAGT1, MALT1, MAN1B1, MAOA, MAOB, MAP1B, MAP2K1, MAP2K7, MAP3K15, MAP3K2, MAP3K4, MAP4K1, MAPK15, MAPK3, MAPK9, MARCKS, MAST1, MAX, MBD2, MBNL1, MC4R, MCCC1, MCOLN1, MDK, MECOM, MECP2, MED12, MED12L, MED13L, MERTK, MFRP, MGA, MGMT, MGP, MID2, MIPOL1, MITF, MLC1, MLKL, MLLT3, MNT, MR1, MRAP2, MRPS22, MRPS6, MSH2, MSH3, MSH6, MSX1, MSX2, MTA2, MTDH, MTF1, MTHFD1, MTMR4, MTOR, MTTP, MUTYH, MYB, MYC, MYCBP, MYH9, MYO7A, MYOT, NANOS2, NAV2, NCAM1, NCOA2, NCOA4, NDN, NDP, NDUFS1, NECTIN2, NEDD4, NEIL1, NEK1, NEK10, NEK11, NEK4, NEK8, NELL1, NEMF, NF1, NFE2L2, NFKBIA, NFKBIZ, NGFR, NIM1K, NIPBL, NISCH, NKX2-1, NKX2-2, NMUR2, NOTCH1, NOTCH2, NOTCH3, NPC1, NPHP3, NPHS2, NPM1, NPR1, NPR2, NPY2R, NR0B2, NR1D1, NR1D2, NR2F2, NR3C2, NRARP, NRL, NRP1, NRP2, NRXN2, NRXN3, NSD1, NSUN7, NT5C2, NTF3, NTRK1, NUCB1, NUDT7, NUP160, NUP205, NUP214, OAT, OCA2, OCLN, ODAD1, ODAD2, ODAD3, OLFM4, OPHN1, OPRL1, OPRM1, OPTN, ORC4, ORC6, OSBPL2, OTOA, OTOGL, OTX2, OXT, PABPC1, PACS1, PAG1, PAK3, PAPPA, PARP1, PASK, PAX2, PAX5, PBRM1, PC, PCDH15, PCDHGB6, PCGF2, PCM1, PCNT, PCOLCE, PCSK9, PDCD4, PDGFRA, PDLIM4, PDPN, PEG3, PER1, PER2, PER3, PEX11B, PHF2, PHF3, PHF6, PHF8, PHIP, PHKG1, PHLDB2, PHYH, PIAS3, PIR, PKP2, PLEC, PLEKHA7, PLEKHF1, PLK1, PLK4, PLOD2, PLPP3, PLTP, PLXNA3, PLXNB1, PMS2, PNOC, PNPLA6, PNPO, PNPT1, POLE, POLK, POLR2A, POMC, POU3F3, PPARGC1A, PPFIA4, PPP2R3A, PQBP1, PRDM11, PREPL, PRKACA, PRKACB, PRKDC, PRKG1, PRKRA, PRL, PRLR, PROCR, PROK2, PRR12, PRRT2, PRRX1, PRSS8, PRTN3, PSME1, PTBP1, PTCH1, PTCHD1, PTGER3, PTGER4, PTGIS, PTPRC, PTS, PUS7, PYGB, QKI, RAC1, RAD50, RAD51D, RAF1, RAI1, RALGDS, RALGPS1, RAP1GAP, RAPGEF3, RARRES2, RASA1, RASGRF1, RASGRF2, RASSF8, RBBP8, RBM3, RBP1, RBPJ, RCCD1, RD3, RDH10, RDH5, REC8, REST, RET, RFX4, RFX5, RGN, RIBC2, RIPOR2, RLIM, RNASET2, RNF43, ROR1, RP1, RPE65, RPGR, RPS6KA6, RPS6KB1, RRM1, RSPH1, RSPH4A, RSPH9, SALL1, SALL2, SALL3, SAMHD1, SCAPER, SCFD1, SCN10A, SCN1A, SCN3A, SCN3B, SCN5A, SCN9A, SCNN1A, SCP2, SDC3, SDC4, SDHA, SDHAF1, SDHC, SEC31A, SELENBP1, SELENOP, SEMA3C, SEMA3D, SETD1A, SETD2, SETD5, SETDB1, SETX, SF3B1, SFRP2, SFRP5, SFSWAP, SGCD, SGPL1, SH3PXD2B, SHH, SHROOM4, SIM1, SIN3A, SIRT1, SIX5, SKAP1, SLC12A2, SLC12A5, SLC12A7, SLC16A2, SLC18A1, SLC18A2, SLC18A3, SLC19A2, SLC1A3, SLC20A1, SLC27A2, SLC2A1, SLC30A1, SLC31A1, SLC39A12, SLC39A13, SLC39A6, SLC5A6, SLC5A7, SLC6A1, SLC6A11, SLC6A3, SLC9A1, SLC9A3, SLX4, SMAD6, SMAD9, SMARCC2, SMARCD2, SMC3, SMO, SMOC1, SMYD4, SNAI2, SNCG, SNRK, SNRNP70, SON, SOS2, SOX10, SOX11, SOX17, SOX2, SOX4, SOX6, SOX9, SP1, SP4, SP8, SPARC, SPARCL1, SPAST, SPATA18, SPATS2L, SPDEF, SPEF2, SPEN, SPG11, SPINT2, SRCAP, SREBF1, SRSF10, SRSF2, SSBP2, STAG1, STAG2, STARD9, STAT3, STAT5B, STK32B, STK33, STK36, STRADA, STT3A, STX17, SUCLG2, SULF2, SUN1, SUPT16H, SUZ12, SYNCRIP, SYT2, TAC3, TACC3, TACR3, TAF2, TAGLN2, TAOK1, TBC1D1, TBC1D24, TBCD, TBCE, TBK1, TBL1X, TBX2, TBX22, TCF12, TCF20, TCF7L2, TCHP, TCOF1, TCTN1, TCTN3, TET1, TET2, TEX14, TFRC, TGFB2, TGIF1, THBS1, THRA, THSD7B, TIMP2, TIMP3, TKT, TLR4, TMC1, TMEM117, TMEM132E, TMEM18, TMEM67, TMIE, TMTC2, TNFAIP8, TNNT2, TNRC6B, TNS2, TNXB, TOB1, TOP2B, TOPORS, TOR1A, TOX3, TP53BP1, TP53BP2, TP73, TPR, TRAIP, TRANK1, TRAPPC6A, TRDN, TRH, TRIM24, TRIM27, TRIM33, TRIO, TRIOBP, TRIP11, TRIP12, TRPC7, TRPM3, TRPM7, TRPS1, TRPV1, TRPV4, TRRAP, TSC22D1, TSC22D3, TSEN15, TSHR, TSPYL2, TTC12, TTC21B, TTPA, TTR, TUB, TUBB3, TULP3, TWNK, TXNIP, TYMP, UBAP1L, UBE2C, UBE2I, UBE2T, UBE4B, UBR5, UCP2, UFD1, UGDH, ULK4, UNC119, UNC80, UPF3B, UQCRC2, USH1C, USH2A, USP34, VAMP1, VANGL1, VANGL2, VAX1, VCAM1, VCAN, VCL, VIM, VLDLR, VNN1, VPS39, VSX1, VWA3A, WDFY3, WDR11, WDR20, WDR26, WDR77, WFS1, WHRN, WNK3, WNT10B, WNT5A, WNT5B, WNT7A, WRN, XIAP, XPA, XPC, XPO5, XPR1, XRCC3, XRCC5, XYLB, YAP1, YWHAE, ZBTB11, ZCCHC12, ZCCHC14, ZDBF2, ZEB1, ZFHX3, ZFP36L2, ZFP57, ZFYVE27, ZIC1, ZIC2, ZIC3, ZIC5, ZMPSTE24, ZMYM2, ZMYM3, ZMYM6, ZMYND11, ZNF292, ZNF462, ZNF526, ZNF536, ZNF592, ZNF699, ZNRF3

Column: 13195_2021_810_MOESM9_ESM.xlsx-PositiveEnriched_Striatum-SYMBOL
Caption: DisGeNET (version v7.0; http://www.disgenet.org/) gene sets (Additional file 1: Supplementary Figure S3; Supplementary Tables **8**)  Additional file 9
Genes (795): ABCA7, ABCC12, ABCC3, ABCC9, ABCF1, ABI3, ABLIM1, ACE2, ACOT1, ACOT2, ACSL4, ACSL5, ACTA1, ACTN4, ADAMTSL2, ADCY3, ADD1, ADM, ADORA1, ADORA2A, ADRA1B, ADRA1D, ADRB1, AFF3, AGTPBP1, AGTR1, AHCY, AIF1, AIP, AK5, AKT1S1, AKT2, ALDH7A1, ALOX12B, ALOX5, ALOX5AP, ALYREF, ANKK1, ANLN, ANXA3, ANXA4, ANXA6, AP1S1, AP1S3, AP2B1, AP3B1, AP3D1, AP4S1, APLN, APP, APRT, ARAP3, ARC, ARFGAP2, ARHGAP26, ARHGDIA, ARHGDIB, ARL6IP5, ARPC2, ARTN, ASAP1, ATF4, ATF6, ATN1, ATP2A3, ATP9B, ATPAF2, ATXN1, B3GNT2, BAALC, BAAT, BAG1, BAG3, BAG5, BAIAP2L1, BAK1, BANK1, BAP1, BCL2, BCL2A1, BCS1L, BDNF, BECN1, BGLAP, BGN, BID, BLNK, BLVRA, BMAL1, BMP4, BOP1, BRAP, BRMS1, C1QA, C1QB, C1QC, C1QTNF6, C2CD4A, C2CD4B, CACNA1A, CALB1, CALM2, CALR, CAP2, CARD9, CASP1, CASQ2, CASS4, CBLN2, CCDC91, CCK, CCKBR, CCL24, CCN2, CCN4, CCNA1, CCNF, CCR2, CCR9, CCT3, CCT5, CD14, CD209, CD276, CD33, CD34, CD36, CD5, CD7, CDC25C, CDCP1, CDK6, CDKL5, CDKN2C, CDT1, CEACAM1, CEBPD, CENPA, CFTR, CHCHD3, CHD1L, CHMP5, CHRM5, CHRNA4, CHRNA5, CHRNB3, CHST3, CLEC16A, CLEC1B, CLEC4A, CLIC1, CLOCK, CLPB, CLPTM1L, CNR1, COA3, COL2A1, COL3A1, COL4A1, COMMD1, COMT, COPS6, COX10, COX14, COX15, COX4I2, COX5A, COX7B2, COXFA4L2, CREM, CRHBP, CRY1, CRYAB, CRYBB1, CSF1R, CSMD2, CSNK2A1, CSNK2B, CSPG4, CSRNP1, CTNNA1, CTNNA3, CTSH, CTSZ, CWF19L1, CX3CL1, CX3CR1, CXCL10, CXCL12, CYBA, CYBB, CYCS, CYP1B1, CYP26A1, CYP2S1, CYSLTR2, DAPK3, DDIT3, DECR1, DENND1B, DEPDC1B, DGUOK, DHCR24, DNAH5, DNAH8, DNAJB11, DNAJB6, DNAJC12, DNASE1, DNMT3B, DPP4, DPP9, DRD2, DRD4, DSPP, DTNBP1, DTX4, DUSP4, DUSP6, DYNLL1, E2F3, EAF2, EDN1, EFEMP1, EFNA5, EGF, EGR1, EGR2, EGR3, EHD3, EHHADH, EIF3B, EIF3I, EMD, EMG1, EMP1, ENO1, ENSA, EPHB6, EPHX2, EPOR, ERCC1, ESD, ETV4, ETV6, EZH2, F13A1, F2RL1, FAAH, FAM180A, FANCD2, FBL, FBP1, FBXL19, FBXO4, FERMT3, FEZ2, FGF13, FGF14, FGF3, FHL1, FHL2, FIBIN, FKBP2, FKTN, FN1, FOS, FOSB, FOSL2, FOXF2, FRMD4A, FSD1, FTH1, FXYD3, GABRA5, GABRD, GAK, GATAD1, GBA1, GDF15, GFM1, GIN1, GJB1, GLA, GMNN, GNAQ, GNB1, GNB3, GNG11, GP1BB, GP2, GPD1, GPHN, GPR34, GPRC5A, GPT, GPX1, GRIA3, GRIN2A, GRIN2B, GRK6, GUCY2D, GYG1, H1-2, HACD1, HCLS1, HCN1, HDAC4, HERC6, HGF, HGFAC, HIKESHI, HK3, HLA-A, HMGCR, HMOX2, HNMT, HOMER1, HOXD1, HPN, HPX, HR, HS3ST4, HSPA1B, HSPA4, HSPA5, HSPA8, HSPB1, HSPH1, HTATIP2, HTR2A, HTR3A, HTR6, HTRA1, ICAM1, ID2, IFI27, IFI30, IFI44, IFIH1, IFNLR1, IFRD1, IGF1, IGF1R, IGF2, IGF2BP2, IGFBP6, IKBKB, IKZF1, IKZF3, IL10RA, IL11, IL12A, IL17RA, IL18, IL1B, IL1R1, IL1RAP, IL33R, IL4R, IMPA1, INF2, INHBA, INPP5D, IPCEF1, IRF6, IRF7, IRF8, IRGM, ITGA5, ITGA7, ITGB2, ITGB3, ITGB5, JDP2, JUN, JUND, JUP, KANK2, KAT8, KCNA2, KCNJ11, KCNK2, KCNK4, KCNQ1, KCNQ2, KCNS1, KCNU1, KCTD3, KDR, KIF14, KIF15, KIF20A, KIF2C, KIFC1, KITLG, KLF10, KLF13, KPTN, KRAS, LAMC3, LAPTM5, LAT, LCAT, LDHA, LDLR, LGI1, LILRA5, LIPC, LMAN2L, LPL, LRP5, LRRC59, LRRK2, LSP1, LY6E, LY96, LYN, LZTR1, MAGI2, MAML3, MAP3K5, MAPK10, MAPK11, MAPK14, MAPK8IP1, MASP2, MAST2, MCHR1, MED28, MELK, MEOX1, MGME1, MICU1, MKKS, MLH3, MMP11, MN1, MOCOS, MPDZ, MPP1, MPV17, MPZ, MRAS, MRPL13, MRPS11, MRPS23, MRPS33, MSL3, MSRA, MST1, MST1R, MX1, MYBL2, MYCN, MYD88, MYDGF, MYH6, MYL4, MYLK, MYOCD, MYOD1, NAT1, NCAPG2, NCF1, NCF2, NCK1, NCK2, NDEL1, NDUFA1, NDUFA10, NDUFA12, NDUFA2, NDUFA8, NDUFAF1, NDUFAF2, NDUFAF3, NDUFAF5, NDUFB10, NDUFS6, NDUFS8, NEFM, NEXN, NFKBIE, NLRC4, NLRP1, NME1, NMNAT1, NMT2, NOD2, NOS1, NOS2, NOTCH4, NOX1, NPAS2, NPHS1, NPL, NPSR1, NPY, NR1H2, NR1H3, NR4A1, NR4A3, NRCAM, NRG1, NRGN, NRK, NT5C3A, NTRK3, NUPR1, OLFML2B, ORAI1, OTULIN, OXR1, PAK1, PAK2, PAK5, PCDHA3, PCDHA9, PCNA, PCP4, PCSK1, PCSK2, PCSK5, PCYT1B, PDE1C, PDE5A, PDGFRB, PDIA3, PDLIM3, PDSS2, PDYN, PECAM1, PENK, PET100, PEX6, PHACTR1, PHB1, PIK3CA, PIM1, PISD, PIWIL1, PIWIL2, PLAT, PLAU, PLD1, PLD4, PLEKHO1, PLN, PLXDC1, PMCH, PNKP, PODXL, POLB, POLR1D, POMK, POMT1, PPARA, PPBP, PPM1B, PPP1CB, PPP2CA, PPP2R2B, PRKAB1, PRKAG2, PRKCB, PRKCG, PRKCH, PRKD1, PRNP, PRSS35, PSD3, PSEN1, PSMB5, PSMC5, PSMD13, PSMD8, PTEN, PTGES3, PTGS2, PTHLH, PTK2, PTP4A2, PTP4A3, PTPN12, PTPN3, PTPN5, PTPRJ, PTTG1, R3HDM2, RAB11B, RAC2, RAD21, RAD23A, RALA, RAP2A, RAPGEF5, RASA2, RASGEF1B, RASGRP1, RBM17, RBP4, RCAN1, RECK, REL, RELN, RFC1, RFNG, RGS6, RHOA, RHOC, RHOJ, RIMS1, RIPK3, RIT1, RNASEH2A, RNASEH2C, RNF34, RNF6, RPL11, RPL13, RPL26, RPL31, RPL35, RPL5, RPL9, RPS15A, RPS17, RPS19, RPS26, RPS28, RPS29, RPS6KA5, RPS6KC1, RPS7, RSPO3, RTL6, RUNX2, RXRB, RXRG, RYR1, S100A10, S100A6, S1PR2, S1PR4, SAR1B, SCAP, SCARB1, SCD, SCO1, SDF2L1, SDHAF2, SEC61A1, SEPTIN9, SERPINB9, SERPINE1, SETBP1, SH3KBP1, SH3RF3, SIAE, SIGMAR1, SIRT7, SKA3, SKIL, SLC10A7, SLC11A1, SLC22A1, SLC22A3, SLC2A13, SLC30A4, SLC39A3, SLCO1B3, SLCO2A1, SLPI, SMAD7, SMC1A, SMPD1, SNAP25, SNCA, SNRPB, SOAT2, SOD2, SOD3, SORL1, SPHK2, SPP1, SPRY4, SPTBN2, SRD5A1, SREBF2, SSTR3, STAB1, STAP1, STAT6, STIM2, STMN1, STN1, STUB1, SUCLA2, SULT1A1, SV2B, SVIL, SYNDIG1, SYNJ2, SYNPO, TACO1, TBCB, TBCK, TBXAS1, TCF7, TCN2, TEK, TERF2, TGFA, TGFB3, TGFBR1, TGM2, THBD, THEM4, THG1L, TIMELESS, TIMM10, TIMP1, TLE4, TM6SF2, TMED2, TMEM126B, TMEM127, TMEM70, TMPRSS7, TNC, TNFAIP2, TNFAIP3, TNFRSF10A, TNFRSF10C, TNFRSF12A, TNFRSF14, TNFRSF1B, TNFRSF4, TNFSF10, TNFSF13, TNIP1, TNNC1, TNNI2, TOR1B, TPH1, TPM1, TPM2, TPM3, TPM4, TPX2, TRAF6, TRAPPC4, TRIM22, TRIM37, TRMT11, TRPC3, TRPC6, TSC2, TSEN2, TSNAX, TTC19, TUBA8, TUFM, TXNL4A, TXNRD2, UBE2E2, UBE2L6, UBE3C, UGP2, UHRF1, UMPS, UQCRB, USP18, VDR, VEGFD, VGF, VHL, VIP, VOPP1, VPS26A, VTI1A, VTN, WDPCP, WDR45, WEE2, WNT3A, WWC1, XDH, ZDHHC13, ZDHHC2, ZEB2, ZFPM2, ZMAT3, ZRSR2

Column: 13195_2021_810_MOESM9_ESM.xlsx-NegativeEnriched_PFC-SYMBOL
Caption: DisGeNET (version v7.0; http://www.disgenet.org/) gene sets (Additional file 1: Supplementary Figure S3; Supplementary Tables **8**)  Additional file 9
Genes (1190): ABCA1, ABCA5, ABCA7, ABCB10, ABCB4, ABCB6, ABCC2, ABCC8, ABCG1, ABL1, ABTB3, ACKR3, ACTG1, ADAMTS2, ADAMTSL2, ADAR, ADARB1, ADARB2, ADCY1, ADCY7, ADCY8, ADGRL3, ADNP, ADORA2A, ADRA1A, ADRA2A, ADRB3, ADSL, AFF1, AFG3L2, AGRP, AGT, AGTR2, AHI1, AIP, AK1, AKAP1, AKR1B1, AKR1B10, AKT1, ALAD, ALDH6A1, ALOX12, ALOX5, ALPK2, ALPL, AMER1, ANAPC1, ANKRD11, ANO10, AP1B1, AP3S2, APAF1, APC, APC2, APCDD1, APEX1, APOA1, APOBEC3B, ARAF, ARFGAP1, ARID1A, ARID1B, ARID4B, ARL13B, ARNT2, ARRDC3, ARX, ASH1L, ASPM, ASS1, ASXL1, ATAD5, ATF3, ATG10, ATM, ATP10A, ATP13A2, ATP1A3, ATP2A2, ATP6V1B2, ATP7A, ATR, ATRX, ATXN1, ATXN1L, ATXN7, AURKA, AUTS2, BACH2, BAP1, BARD1, BBC3, BBOF1, BCAR1, BCL11A, BCL2, BCL2L11, BCL6, BCLAF1, BCOR, BCORL1, BDKRB2, BEST1, BGLAP, BHLHA9, BIRC2, BIRC3, BIRC6, BLM, BMAL1, BMP2K, BMPR1A, BMPR1B, BNC2, BPTF, BRCA1, BRD1, BRD2, BRD3, BRD4, BRWD3, BUB1, BUB1B, C2CD3, C4A, CABLES1, CACNA1D, CACNA2D4, CACNB2, CALB2, CALCA, CALM1, CAMK2A, CAMK2B, CAMK2D, CAMKV, CARD11, CARMIL2, CASK, CASP1, CASP2, CASP3, CASP9, CAV1, CAVIN2, CC2D2A, CCDC40, CCDC50, CCDC86, CCDC88C, CCHCR1, CCKBR, CCL27, CCND1, CCND2, CCND3, CCNE1, CCNO, CCNY, CD24, CD274, CD28, CD6, CDC25B, CDC42BPB, CDC73, CDCA7, CDH8, CDHR1, CDK1, CDK20, CDK4, CDK8, CDKL5, CDKN1C, CDT1, CEBPB, CECR2, CEP104, CEP120, CEP152, CEP164, CEP68, CERT1, CFTR, CHD1, CHD3, CHD4, CHD5, CHD6, CHD7, CHD8, CHGA, CHM, CHN2, CHRNA4, CHRNB3, CIRBP, CIT, CLCN3, CLCN5, CLDN1, CLDN11, CLDN14, CLN6, CLNK, CLTC, CMTR2, CNDP1, CNKSR2, CNOT1, CNTN4, CNTN6, COL28A1, COL7A1, COL9A1, COL9A2, COMT, COPS7A, COQ8A, COX7B2, CPE, CRB1, CRB2, CRHR2, CRY1, CRY2, CSF1, CSK, CSMD1, CSRNP3, CTC1, CTLA4, CTNNB1, CTNND2, CTSB, CTSC, CTU1, CUL4A, CUL7, CUX2, CYB5A, CYGB, CYP19A1, CYP4B1, CYTH1, DACT1, DAPK1, DBP, DCAF7, DCC, DCLK3, DCTN1, DCX, DDB2, DDC, DDHD1, DDIT4, DDR1, DEAF1, DEK, DESI2, DGKD, DHFR, DHODH, DHPS, DIABLO, DIAPH1, DICER1, DIS3L2, DISC1, DLC1, DLG3, DLK1, DLL1, DLX1, DLX2, DMXL1, DMXL2, DNA2, DNAAF1, DNAAF11, DNAAF3, DNAAF5, DNAH1, DNAH10, DNAH11, DNAI1, DNAJB11, DNAJC10, DNAL1, DNM1, DNMT1, DOCK4, DOK7, DPP10, DRC4, DRD2, DRD3, DRD4, DSCAM, DYNC1H1, DYNC1I1, DYNC2LI1, DYRK1A, DYRK2, E2F3, E2F4, E2F7, EAF1, EBF1, EDNRB, EEF2K, EFHD1, EFNB1, EFNB2, EFTUD2, EGFR, EIF2AK4, EIF4EBP1, ELMOD2, ELP1, ELP3, ENO3, ENOX2, EOMES, EP300, EPCAM, EPG5, EPHA7, EPHA8, EPM2A, ERBB3, ERBB4, ERCC2, ERCC3, ERCC6, ERF, ERRFI1, ESCO2, ESM1, ESR1, ESR2, ESRRB, ETAA1, ETS2, ETV1, ETV6, EXOSC2, EYA1, EZH2, F2R, F9, FAM110B, FAM184B, FANCB, FANCF, FANCM, FARP1, FARP2, FAS, FASN, FBLN2, FBXO7, FCGR1A, FDFT1, FER, FEZF1, FGD1, FGD6, FGF14, FGF17, FGFR2, FGFR4, FHIP2A, FJX1, FKBP15, FKBP5, FKRP, FLCN, FLT1, FLT3, FNBP1, FOLR1, FOXJ1, FOXM1, FOXO3, FPGS, FRMPD4, FRY, FST, FTO, FZD4, GABBR1, GABRB2, GABRR1, GABRR2, GAD1, GAL, GALR3, GAN, GART, GAS2, GAS6, GCC1, GCLC, GDI1, GEMIN4, GH1, GHRL, GHSR, GIT1, GLI1, GLI3, GNA11, GNA12, GNAI3, GNAO1, GNAS, GNAT1, GNPNAT1, GP2, GPAA1, GPD1L, GPNMB, GPR179, GPR37, GPX3, GPX6, GRB7, GRIA4, GRIK1, GRIK3, GRIN2D, GRM1, GRM2, GRM3, GRM4, GSR, GUCY2C, GUCY2F, H2AX, HCN4, HDAC4, HDLBP, HERC1, HERC2, HES1, HEY1, HFE, HGF, HIC1, HIF1A, HIPK2, HIVEP3, HK1, HLF, HMG20A, HMGB3, HMMR, HNRNPDL, HNRNPK, HNRNPR, HOMER2, HOOK3, HPS4, HRH3, HS6ST1, HSPA5, HTR2C, HTR5A, HTRA2, HTT, HYLS1, ICOS, IFT122, IFT140, IFT52, IGF2R, IGFBP5, IHH, IKZF3, IKZF4, IL1A, IL1B, IL21R, IL2RA, IL2RG, IL5, ILDR1, INCENP, ING1, INPP5E, INSM1, INTS1, INTU, IP6K2, IPO5, IQCB1, IQGAP3, IQSEC1, IQSEC2, IRAK1, IRF1, IRF8, IRS1, IRX3, ISL1, ITGA2, ITGB4, ITK, JADE2, JAG1, JAG2, JAKMIP1, JARID2, JMJD1C, JMJD6, KANSL1, KAT6A, KCNA1, KCNA5, KCNH2, KCNJ10, KCNJ11, KCNJ4, KCNJ8, KCNK3, KCNMA1, KDM1A, KDM1B, KDM2A, KDM3B, KDM4B, KDM5B, KDM6A, KDR, KDSR, KEAP1, KIF1A, KIF1B, KIF2A, KIF3C, KIF4A, KIF5A, KIF5C, KLF12, KLHDC8B, KLHL7, KLK10, KMT2C, KMT2E, KMT5B, KNL1, KPNA2, KPNB1, KRT1, KRT17, KRT8, KSR2, L3MBTL2, LAMC2, LARP4, LATS1, LDLRAD3, LEF1, LEMD3, LGR5, LHB, LIG1, LIMCH1, LIMD2, LIPC, LLGL1, LMBR1, LMNB1, LMTK1, LOXHD1, LRIG1, LRP1B, LRP2, LRRC3B, LRRC46, LRRC56, LRRN3, LSS, LTA, LTBP4, LYRM9, LYST, LZTFL1, MAD1L1, MAGEL2, MAN1B1, MAOA, MAP1B, MAP3K13, MAP3K15, MAP3K2, MAP3K4, MAP3K9, MAP6, MAPK1, MAPK14, MAPK7, MAPK9, MAST1, MAX, MBD4, MCIDAS, MCPH1, MDM2, MECP2, MED12, MED12L, MED13L, MED23, MEN1, METRNL, MEX3C, MFN2, MGA, MGAT5B, MKI67, MLC1, MLLT10, MMP9, MN1, MNT, MOG, MPL, MRE11, MRPL13, MRPS11, MRPS23, MSH2, MSH6, MST1R, MTCL1, MTMR4, MTOR, MTR, MTRR, MTTP, MUC2, MXI1, MYB, MYBL1, MYCL, MYCN, MYH3, MYH9, MYLK4, MYO1D, MYO5A, MYO7A, MYPN, NANOS1, NARS2, NAV3, NBEA, NCAM1, NCAN, NCOA1, NCOA2, NCOA3, NCOR1, NDP, NDST1, NDUFA2, NDUFS1, NEK10, NEK11, NELL1, NEUROD2, NF2, NFKB1, NFKB2, NIM1K, NIPA1, NIPBL, NISCH, NKAIN1, NKAIN2, NLGN1, NMUR2, NOM1, NOP56, NOP58, NOTCH1, NPB, NPC1, NPHP4, NPM3, NPR1, NPY, NPY2R, NR1D1, NR3C2, NRARP, NRAS, NRCAM, NRP1, NRXN1, NSD1, NSF, NSMF, NT5C2, NTF3, NTNG1, NTSR1, NUDCD3, NUP214, NUP62, NYX, OBSCN, OCA2, ODAD2, ODAD3, OFD1, OPRL1, ORC1, OSBPL2, OSBPL5, OTOGL, OTX2, P2RX3, P2RX7, PACS1, PACS2, PAG1, PAPPA, PARN, PARP1, PASK, PATJ, PAX2, PAX6, PBRM1, PBX1, PC, PCDH10, PCDH9, PCDHGB6, PCGF2, PCNT, PCSK2, PDE4B, PDE4D, PDE6G, PDGFRA, PDGFRL, PDXDC1, PDZK1, PECR, PEG3, PER1, PER2, PER3, PFKL, PFKM, PGAM2, PGM1, PGM3, PGR, PHB1, PHF2, PHF3, PHIP, PHKA2, PHLDB1, PIBF1, PIGA, PIGN, PIGP, PIGQ, PIK3CD, PIK3IP1, PIK3R2, PINK1, PITPNM3, PKN1, PLCB1, PLEKHA1, PLEKHG5, PLK1, PLK2, PLK4, PLLP, PLPP3, PLS1, PLXNA3, PLXND1, PMS2, PNOC, PNPT1, POLD1, POLE, POLG, POLK, POLR2A, POMC, POSTN, POU3F3, POU3F4, PPARA, PPARD, PPARGC1B, PPP1R12B, PPP1R13L, PPP2R3A, PRDM1, PRDM11, PRDM2, PREPL, PRICKLE2, PRKACA, PRKACB, PRKAR1A, PRKG1, PRKN, PRKRA, PRL, PRLR, PROK1, PROKR1, PROKR2, PROX1, PRPF6, PRPF8, PRR12, PRRT2, PSD3, PTCH1, PTEN, PTGER1, PTGS2, PTHLH, PTPN1, PTPN14, PTPRD, PTPRF, PTS, PUM1, PUS7, PYCR1, PYGB, QSOX1, RAB11FIP5, RAC1, RAC3, RAD50, RAD51, RAD51D, RAD54L, RAF1, RAI1, RALGDS, RALGPS1, RAP1GAP, RARS1, RASAL1, RASSF1, RASSF8, RBM3, RBPJ, RCCD1, RCL1, RD3, RDH5, RELN, RET, RFC1, RFX5, RGS17, RHOH, RIPK1, RIPOR2, RNASEH2A, RNASEH2B, RNASEL, RNF115, RNF144B, RNF43, ROBO2, RORA, RPE65, RPS19, RPS6, RPS6KA4, RPS6KC1, RRAGC, RRM1, RRM2, RSPH4A, RSPH9, RUBCN, RUNX1T1, RXRB, S100A4, SALL1, SALL3, SALL4, SCAMP5, SCAPER, SCMH1, SCML2, SCN2A, SCN3B, SCNN1A, SCNN1G, SCYL2, SDC3, SDCCAG8, SDHAF2, SDHC, SDHD, SEC31A, SELENBP1, SEMA5A, SEMA6D, SERBP1, SESN2, SETD2, SETD5, SETDB1, SFRP1, SFRP2, SGCD, SGIP1, SH2B3, SH3PXD2B, SHMT1, SHMT2, SHROOM4, SIL1, SIN3A, SIRT1, SIX1, SIX3, SKAP1, SKI, SKP2, SLC10A7, SLC11A1, SLC12A5, SLC16A2, SLC19A1, SLC1A1, SLC1A2, SLC22A1, SLC24A1, SLC24A5, SLC25A12, SLC25A22, SLC26A3, SLC26A5, SLC2A1, SLC2A10, SLC37A4, SLC38A9, SLC39A6, SLC49A4, SLC4A10, SLC4A7, SLC6A1, SLC6A8, SLC6A9, SLC9A1, SLC9A9, SLIT2, SLK, SLX4, SMAD1, SMAD2, SMAD3, SMAD4, SMAD5, SMAD9, SMARCB1, SMARCD1, SMC3, SMG1, SMOC1, SMYD3, SMYD4, SNAI1, SNAI2, SND1, SNRNP200, SOCS3, SOS1, SOS2, SOX10, SOX11, SOX3, SOX4, SOX8, SPDEF, SPEF2, SPEN, SPG11, SPINT2, SPN, SPTAN1, SRC, SREBF1, SREBF2, SRF, SRSF2, SST, SSTR1, SSTR2, ST3GAL4, ST3GAL5, ST6GAL1, ST8SIA2, STAG1, STAG2, STAMBP, STAT1, STAT4, STAT5B, STIM1, STK40, STRADA, STXBP1, SUCLG1, SUFU, SULT2B1, SUPT16H, SYCP1, SYN2, SYNE2, SYNJ1, SYNPO2L, SYP, SYT1, TACC3, TAF15, TAFA4, TAOK1, TAOK3, TBC1D24, TBCD, TBK1, TBX22, TBX4, TCAP, TCF20, TCOF1, TCTN2, TCTN3, TDP1, TECTA, TEK, TENM2, TET1, TET2, TET3, TFAP2A, TFB2M, TGM6, TH, THSD7B, THY1, TIAM2, TIMP2, TKFC, TLE3, TLK1, TLR4, TMC1, TMEM127, TMEM132D, TMEM132E, TMEM151A, TMEM18, TMEM67, TMEM94, TMF1, TMPO, TMPRSS3, TNFRSF1A, TNFRSF8, TNNI2, TNNT2, TOB2, TOP1, TOP2A, TOPORS, TOX3, TP53BP1, TP53BP2, TPH1, TPRN, TRAPPC12, TRAPPC6A, TRH, TRIB3, TRIM28, TRIM29, TRIM32, TRIP13, TSC1, TSEN54, TSHZ1, TTC12, TTC21B, TTC28, TTF1, TUBGCP3, TWNK, TXNIP, UBE2H, UBE3B, UBE4B, UBR5, UBR7, UCK2, UGDH, UHRF1, ULK2, UNC119, UQCRC2, URM1, USH1C, USH1G, USP34, USP9X, UTS2, VANGL2, VAX1, VCAN, VCL, VDR, VEGFA, VHL, VIPAS39, VLDLR, VNN1, VPS39, VPS8, VSX1, VSX2, VWA3A, VWA8, WDFY4, WDR11, WDR17, WNT10B, WNT3, WNT4, WNT7A, WRN, WT1, XKR4, XPC, XPO5, XPO6, XPR1, XRCC1, XRCC5, XRCC6, XYLT1, YAP1, YY1, ZBTB11, ZC3H4, ZCCHC14, ZFYVE27, ZIC2, ZIC3, ZKSCAN3, ZMIZ1, ZMYM2, ZMYND10, ZMYND11, ZNF142, ZNF169, ZNF205, ZNF292, ZNF366, ZNF423, ZNF462, ZNF526, ZNF593, ZNF606, ZNRF3

Column: 13195_2021_810_MOESM9_ESM.xlsx-PositiveEnriched_PFC-SYMBOL
Caption: DisGeNET (version v7.0; http://www.disgenet.org/) gene sets (Additional file 1: Supplementary Figure S3; Supplementary Tables **8**)  Additional file 9
Genes (833): AASS, ABCA7, ABCB7, ABCC3, ABCC5, ACSL4, ACTA2, ACTB, ACTN4, ADAM17, ADAM8, ADAM9, ADGRG2, ADORA1, ADRA2B, ADRB1, AFF3, AHR, AIF1, AKAP13, AKT1S1, AKT2, ALCAM, ALDH1A3, ALDH2, ALDOA, ALG13, ALG8, ALOX5, ALYREF, ANGPT2, ANGPTL3, ANKRD55, ANKRD9, ANO3, ANXA11, ANXA4, ANXA5, ANXA6, AP4S1, APLN, APOC3, APOH, APP, APTX, AQP9, ARG1, ARHGAP4, ARHGDIA, ARHGDIB, ARL6IP5, ASIC2, ASPG, ASPN, ATF4, ATG7, ATN1, ATOX1, ATP6V1D, ATPAF2, ATXN1, AUH, AVPR2, B2M, BAALC, BAG3, BAIAP2L1, BAK1, BANK1, BAX, BBS12, BCL2, BCL2A1, BCL3, BDKRB2, BDNF, BECN1, BICD2, BIRC5, BLNK, BLVRB, BMAL1, BMP2, BPNT1, BRMS1, BSG, BTD, BTG3, C1QA, C1QB, C1QC, C1R, C1S, CA12, CA3, CACNA1E, CADPS2, CALD1, CALR, CANX, CAP1, CAP2, CARD9, CASP7, CASP8, CASQ2, CAV2, CAVIN1, CAVIN4, CBFB, CBLN2, CCBE1, CCDC92, CCK, CCNA1, CCND1, CCNG1, CCRL2, CCT3, CCT5, CCT7, CD209, CD226, CD274, CD276, CD33, CD34, CD38, CD44, CD55, CD59, CD81, CDC20, CDC73, CDCA5, CDK6, CDKAL1, CDKN1A, CEACAM1, CFH, CFL1, CHCHD10, CHEK2, CHIC2, CHMP5, CHRM2, CHST14, CIITA, CLEC1B, CLEC4A, CLPB, CNDP2, CNR2, COA3, COA5, COL11A1, COL15A1, COL18A1, COL3A1, COL4A1, COL4A2, COL4A5, COL6A3, COMMD1, COMT, COPS7A, COQ9, CORO1C, COX10, COX14, COX20, COX4I2, COX5A, COX6B1, COX8A, COXFA4, CP, CR2, CREM, CRH, CRY1, CRYAB, CSF2RB, CSF3R, CSNK1A1, CSNK2A1, CSNK2A2, CSNK2B, CSTB, CTSB, CTSC, CTSK, CTTN, CTU2, CWH43, CX3CL1, CX3CR1, CXCL10, CXCL12, CXCL14, CYBA, CYCS, CYLD, CYP1B1, CYP26A1, CYP26B1, CYP7B1, DCLK1, DDIT3, DEFB1, DEPDC5, DES, DIO3, DIXDC1, DLEC1, DNAH8, DNAJC7, DNASE1L3, DOK3, DOK5, DPP9, DPYSL2, DRAM2, DRD5, DTX4, DUSP6, DYNLL1, EDN1, EGR1, EGR2, EGR3, EIF2AK1, EIF2S1, EIF3B, EIF4A1, EIF5A, ELMO1, EMB, EMG1, ENSA, EPHA1, EPHX3, EPOR, ERCC1, ESD, ESR1, ETFA, ETHE1, ETV4, EXO1, F13A1, FAM180A, FANCC, FARS2, FASLG, FASTKD2, FBN1, FBP1, FBXW7, FCER2, FDFT1, FERMT3, FGF1, FGF9, FGFR3, FGL2, FKBP4, FKTN, FLT1, FMR1, FOS, FOSB, FOSL2, FOXG1, FOXP1, FOXP3, FTH1, FUT2, FYN, GABRA2, GABRB1, GABRG2, GADD45A, GALR2, GANAB, GATA6, GATAD1, GBA1, GCLM, GDF15, GFM1, GFM2, GIN1, GLE1, GLI2, GLO1, GLT8D1, GMNN, GNAQ, GNB1, GNG11, GP1BB, GP9, GPD1, GPHN, GPR183, GPRC5A, GPT, GPX1, GRB14, GREM1, GRIN2A, GRIN2B, GRM1, GRPEL1, GSDME, GTPBP2, GTSE1, GUCY2D, GUSB, GYS2, H2AC8, HCN1, HCRTR1, HDAC2, HDAC5, HDGF, HIBCH, HINT1, HLA-A, HMGCR, HMGN5, HNRNPA2B1, HOMER1, HPX, HSP90AA1, HSP90B1, HSPA1B, HSPA4, HSPA5, HSPA8, HSPB1, HSPE1, HSPG2, HSPH1, HTR1B, HTR2A, HTRA1, ID2, IER3, IFI27, IFI30, IFI35, IFI44, IFITM3, IFRD1, IFT80, IGBP1, IGF2, IGFBP2, IGFBP6, IKZF1, IKZF5, IL11, IL12A, IL17RA, IL18, IL1A, IL1R1, IMPA1, INA, INF2, ING1, INHBA, INPP5A, INSIG1, INSIG2, IPCEF1, IPO7, IQGAP1, IQGAP2, IRF4, IRF7, IRGM, ISG15, ITGA2B, ITGAM, ITGAX, ITGB2, ITGB5, JAK3, JDP2, JUN, JUND, KAT8, KBTBD11, KCNK1, KCNK2, KCNQ2, KCNS1, KCNT2, KDR, KIF15, KIR3DL1, KISS1, KITLG, KLF14, KRT10, KRT20, LACC1, LAMC3, LARS2, LCT, LDHA, LDLR, LETM1, LGALS7, LGI1, LLGL2, LMF1, LMOD1, LMX1B, LOX, LPL, LRAT, LRRC59, LRRK2, LSR, LTBP3, LY6E, LY96, LZTR1, MAD2L1, MADCAM1, MAFF, MAML3, MAP1LC3B, MAP2K2, MAPK11, MAPK14, MAPK6, MAPT, MASP2, MCM2, MCTP2, MDGA1, ME1, MED1, MED28, MEOX1, MET, MFSD2A, MGME1, MIF, MKKS, MLH3, MMADHC, MMP14, MMP21, MOCOS, MPP1, MPV17, MRAS, MRC1, MRPL13, MRPS11, MRPS33, MRPS6, MS4A6A, MSH3, MT3, MUC6, MYBL2, MYD88, MYDGF, MYH6, MYL6B, MYLK, MYO9B, NABP1, NANS, NAT2, NBN, NCF1, NCKAP5, NCS1, NDEL1, NDUFA1, NDUFA10, NDUFA12, NDUFA13, NDUFA2, NDUFA6, NDUFA8, NDUFAF1, NDUFAF2, NDUFAF3, NDUFAF4, NDUFAF5, NDUFB10, NDUFB11, NDUFB3, NDUFS2, NDUFS4, NDUFS5, NDUFS6, NDUFS7, NDUFS8, NDUFV2, NDUFV3, NEBL, NECTIN2, NEFH, NEFL, NEFM, NFYA, NLK, NLRC3, NME1, NME2, NMNAT1, NNMT, NOS3, NOTCH4, NPAS2, NPHS1, NPHS2, NPTX2, NPY, NPY1R, NQO1, NR1H2, NR1H3, NR1I3, NR4A1, NR4A3, NREP, NTRK3, NUP37, OAS1, OCIAD1, OPN1LW, P3H3, PALB2, PAWR, PCDH12, PCSK1, PCYT1B, PCYT2, PDE5A, PDGFD, PDIA3, PDLIM4, PDSS2, PECAM1, PET100, PEX1, PEX11A, PEX11B, PEX12, PEX13, PEX19, PEX2, PEX5, PEX6, PF4, PFKFB3, PFN1, PGAM1, PHB1, PIAS1, PIGB, PIM1, PISD, PIWIL2, PLAT, PLAU, PLAUR, PLCG1, PLCG2, PLD4, PLEK, PLOD2, PLTP, PML, PODXL, POLB, POU3F1, POU4F1, PPIA, PPID, PPP1R1A, PRDX2, PRKCA, PRKCB, PRNP, PROS1, PSEN1, PSMA4, PSMB1, PSMB4, PSMB5, PSMC3, PSMC5, PSMD13, PSMD6, PSMD8, PSME2, PTGES3, PTGS2, PTK2, PTPRB, PTPRJ, PTTG1, PVR, R3HDM2, RAB28, RAB8A, RAC2, RALA, RAN, RANBP1, RAPSN, RASGEF1B, RBFOX1, RBM47, RCAN1, RDH13, RECK, REL, RGS4, RHOA, RHOBTB1, RHOJ, RIMS1, RNASEH2C, RNF6, RPL11, RPL15, RPL18, RPL19, RPL23, RPL23A, RPL26, RPL27, RPL31, RPL35, RPL35A, RPL36, RPL5, RPL9, RPS10, RPS15, RPS17, RPS19, RPS24, RPS27, RPS27A, RPS28, RPS29, RPS6, RPS6KA2, RPS6KA3, RPS7, RPS8, RTN1, RTP4, RUNX1, RXRB, S100A10, S100A6, S1PR2, SAR1B, SAT1, SDCBP, SDHAF2, SDHC, SDHD, SEC16B, SEM1, SEMA4A, SENP2, SERBP1, SERPINB9, SERPINH1, SF3A3, SFN, SGCB, SH2D1A, SIAE, SIDT2, SIGMAR1, SIPA1L1, SLC16A8, SLC19A3, SLC1A1, SLC22A12, SLC22A5, SLC39A10, SLC52A3, SLC5A3, SLC6A12, SLCO1B3, SLCO1C1, SLCO2A1, SLPI, SMARCA4, SMOX, SNRPD3, SNTA1, SOD1, SORL1, SOX18, SPARC, SPHK2, SPP1, SPRY2, SPRY4, SREBF2, SRP68, ST6GALNAC2, STAB1, STAP1, STAT1, STAT6, STIM2, STIP1, STOML2, SUCLA2, SUCLG1, SULT1A1, SYMPK, SYNDIG1, SYNE1, SYNJ2, SYT13, TAF15, TAF9, TAGAP, TBCB, TCF3, TCHP, TEK, TENM4, TEP1, TERF2, TFAM, TGM2, THAP1, THY1, TIMMDC1, TIMP1, TLR1, TLR2, TLR5, TLR7, TMCO1, TMED2, TMEM126B, TMEM135, TMEM164, TMEM37, TMEM38B, TMEM70, TMSB10, TMX2, TNFAIP2, TNFRSF10C, TNFRSF11B, TNFRSF12A, TNFRSF1B, TNFRSF21, TNFRSF4, TNFSF9, TNIP1, TNNC1, TNR, TOMM40, TOP1, TPH2, TPI1, TPM1, TPM3, TPM4, TPP1, TRAPPC4, TRIM22, TRPC6, TSEN2, TSHR, TSNAX, TSPAN8, TTC19, TUBA8, TUBB4B, TUFM, TXN, TXNDC17, TYMS, UBA7, UBE2E1, UBE2E2, UBE2L6, UCHL1, UCHL3, UMPS, UNC13A, UNC93B1, UPP1, UQCRB, UQCRFS1, UQCRQ, URM1, UROD, USO1, VAPB, VAV1, VEGFA, VGF, VIP, VOPP1, VPS37A, VWF, WDR45, WNT2, WWC1, XBP1, YY1, ZFAND6, ZFC3H1, ZMAT3, ZNF23, ZNF593
